Paper: PMC3628108
Gene lists read by software from the paper's tables and supplementary files (Rummagene). Names were converted to human gene symbols, whatever the organism studied; row order is not kept.

Column: emmm0005-0531-sd6.pdf-11-Name
Genes (45): ABAT, ABCB7, ACADL, ACIN1, ACSM1, ADAM12, ADAMTS20, ADAMTS5, ADAT1, ADRA1D, ADRB2, AGPAT1, AKAP5, AKR1C3, AKT2, ANG, ANKRD1, ANXA4, AP3M2, APEX1, APLP1, APOA5, AR, ARHGAP4, ARHGEF6, ARID4A, ASF1A, ASMT, ASPSCR1, ATF7IP, ATM, ATP6AP1, ATP8A2, ATXN7, AURKA, B2M, B3GNT2, B4GALT5, BARHL2, BDNF, BICD1, BLMH, BNIP3, PDS5B, XIAP

Column: emmm0005-0531-sd6.pdf-12-BRD4
Genes (47): BRD7, C1QBP, CA12, CA7, CAND1, CAPN1, CAPRIN2, CARHSP1, CASP5, CBL, CBX7, CC2D1A, CCDC6, CCKBR, CD274, CD33, CDC16, CDC42SE2, CDC6, CDC73, CDH2, CDH4, CDK2AP1, CDK2AP2, CEP350, CFDP1, CFL1, CHD4, CHD7, CHKB, CHRM5, CLDN14, CLEC5A, CLIC2, CLN5, CNGA2, CNP, CNTN1, CNTROB, COL17A1, COL2A1, COX15, CPT1B, CRLF1, CROT, CRY2, FOXN3

Column: emmm0005-0531-sd6.pdf-13-CTDP1
Genes (46): AHSP, CTF1, DAPK2, DCLRE1A, DCX, DGKE, DHX8, DNAJC5, DNASE1, DPYD, DRG1, DTX3, DTYMK, DUSP19, DYNC2H1, EDA, EDA2R, EDEM1, EDNRB, EGFR, EHF, EIF1AY, ELAVL1, ELF5, ENAH, ENTPD4, ENTPD7, EPB41L3, ESPL1, EVL, FANCA, FGF10, FHL1, FLOT2, FOXM1, FOXO3, FPR3, FTL, GABRA3, GABRE, GAD1, GALC, GALNT1, GSDME, MYOF, VEGFD

Column: emmm0005-0531-sd6.pdf-14-GALNT4
Genes (46): CCSER2, CMKLR2, GALR1, GARRE1, GBF1, GNA15, GNG2, GPATCH8, GPC4, GPR143, GRIK1, GRIN3A, GTF2E1, GTF3A, GUCY2C, GUCY2D, HDAC3, HDAC6, HEY2, HIRA, HNRNPH1, HOMER2, HPS6, HPX, HSPA8, HSPG2, HTATIP2, HTR2A, HTRA1, IFI16, IFI30, IFNAR2, IFNE, IFT88, IL1A, ILK, IRAK1, IRF1, ISG20, JUND, KCNC2, KCNE1, KIAA0586, MSTN, RRP8, TECPR2

Column: emmm0005-0531-sd6.pdf-15-KIAA1370
Genes (49): CNMD, EPG5, FAM135A, KIF4A, KLF4, KLF9, KLK6, KLRD1, LCP1, LIAS, LIG3, LTA4H, LTB4R2, MAFF, MAP1A, MAP4, MAP4K1, MAPK8IP2, MBD1, MBP, MCRS1, MEFV, MMP1, MMP12, MMP20, MMP9, MPP1, MRPL51, MSI1, MSR1, MT3, MTCP1, MTSS1, NAGA, NAPG, NAV3, NCOR1, NDFIP2, NEBL, NEDD8, NFE2L3, NFKBIB, NLGN4X, NPM3, NUDT21, NUTF2, SPG11, TAB1, UNC79

Column: emmm0005-0531-sd6.pdf-16-NXF1
Genes (50): OPCML, OR1D2, OR5A1, OR6A2, OSBPL1A, OXGR1, P2RX3, PABPN1, PAPPA, PAWR, PAX1, PAX4, PCGF2, PDE1B, PDE2A, PDP1, PELP1, PEX5, PFDN5, PHC2, PHLDA1, PI4KA, PIK3C2A, PIK3C3, PIK3CG, PIP5K1C, PITPNM1, PITX3, PKM, PLPP2, PML, POLB, POLR2I, POLR3A, POP5, POSTN, PPARG, PPME1, PRC1, PRF1, PRKCB, PRMT8, PSENEN, PSMB3, PSMD9, PSME2, PTGDR, PTGIR, TENM1, ZMYND8

Column: emmm0005-0531-sd6.pdf-17-PTGIS
Genes (44): PTPRO, PUS7L, RAD51AP1, RARG, RBBP8, RBM3, RDH12, RERG, RGS13, RGS9, RIT2, ROBO3, RPA1, RPS6KA6, SAFB, SATB1, SCGB1D4, SDHD, SEL1L, SERPINB7, SH2D1A, SIRT2, SLC3A2, SLC6A4, SLITRK4, SMARCC2, SMS, SNAP23, SNAP29, SNRPB2, SNRPG, SNRPN, SNX1, SOX5, SP8, SPI1, SPIRE1, SRY, SSRP1, SSTR1, SSTR2, ST3GAL2, ST8SIA1, STAT3

Column: emmm0005-0531-sd6.pdf-18-STXBP4
Genes (49): ATP23, CNPY2, MED13, MED21, SULF1, SYT7, TANK, TDG, TEAD1, TEF, TFAM, TFF2, TGFB1I1, THY1, TIMM8B, TIMM9, TIMP3, TMED1, TMPO, TNFAIP3, TNFRSF13B, TNFRSF19, TNMD, TOB2, TOM1L1, TPD52L1, TPH1, TPM1, TPP2, TSSK2, UBE2D1, UBE2N, UHRF2, USP11, USP3, VMP1, VPS39, WASF2, WDR1, XRCC3, YWHAH, ZBTB32, ZDHHC1, ZDHHC13, ZDHHC7, ZIC3, ZNF177, ZNF350, ZNF382

Column: emmm0005-0531-sd6.pdf-38-Unnamed_0
Genes (30): ABCA1, ABCA3, ABCC10, ACOT4, ACP5, ADA, ADARB1, ADCY9, ADM, ADORA2B, AEBP1, AFG3L2, AIFM2, AKAP13, AKAP3, ALDH9A1, ALG1, ALOX5AP, ANTXR1, APH1B, APOC1, APOE, AQP11, ARG2, ARL1, ASB1, ASPH, ASRGL1, ATG10, FANCI

Column: emmm0005-0531-sd6.pdf-39-ATP5L
Genes (33): ATP6AP1, ATP6V0B, ATP6V0E2, ATP6V1A, ATP6V1C1, ATP6V1H, BIRC6, CAD, CADM1, CALCOCO2, CALR, CASP1, CCNF, CCNL2, CDK5RAP3, CDKN2B, CEBPB, CEBPG, CERT1, CFDP1, CHD1L, CHD9, CHST11, CLCN3, CLCN5, CLCN6, CLCN7, CLN3, CLOCK, COL11A1, COL18A1, COX10, CRISPLD2

Column: emmm0005-0531-sd6.pdf-40-CSTB
Genes (33): CTNS, CTSD, CUL4A, CYB561, CYB5B, CYP51A1, DCBLD2, DCTN2, DDAH1, DDIT3, DEDD2, DERL3, DFFB, DGKE, DHCR7, DHRS13, DICER1, DKK3, DLG5, DNAJB12, DNAJB9, DNAJC10, DNAJC12, DNAJC27, DNAJC3, DNAJC6, DOK5, DPAGT1, DUSP12, DUSP15, DUSP16, DUSP6, DUSP8

Column: emmm0005-0531-sd6.pdf-41-DYRK1A
Genes (33): DYSF, E2F7, EI24, EIF4EBP2, EIF5, ELF4, EML2, EMP3, ESCO1, ETNK1, EVC, EXOC4, F2R, F2RL1, F2RL2, FABP3, FADS1, FAF1, FANCG, FDFT1, FKBP2, FLAD1, FOLR3, FOXM1, FOXRED1, FOXRED2, FUCA2, FUT8, FZD5, FZD8, GAB2, GART, NIBAN1

Column: emmm0005-0531-sd6.pdf-42-GCHFR
Genes (33): GDAP1, GFM1, GFOD1, GFOD2, GLCE, GMDS, GNA13, GNB5, GNG4, GNPDA1, GPD1L, GRB10, GRPEL2, GSPT1, GTF2E1, GUSB, GYPC, HERPUD1, HEXA, HEXB, HMGCR, HMOX1, HOXA7, HOXB5, HOXB6, HOXB7, HSD17B14, HSD17B7, HSPA5, HSPB2, HYOU1, ICAM1, IFI16

Column: emmm0005-0531-sd6.pdf-43-IFI30
Genes (33): IFITM1, IL11, IL15, INTS3, ITPR3, JUND, KATNB1, KCNS3, KCTD3, KIDINS220, KIF21A, KIFC3, KIT, LAMA1, LAMA4, LEMD3, LGALS3, LGALS3BP, LIPA, LONP1, LPIN1, LRPPRC, LY96, MAD1L1, MAN2A1, MAP1LC3A, MAP2K1, MAP3K5, MAP3K9, MAPK13, MAPK14, MAPK3, TRAPPC8

Column: emmm0005-0531-sd6.pdf-44-MAPK8IP2
Genes (33): HMOX1, KAT6A, MAPKAP1, MAPKAPK2, MCM2, MCTS1, MFSD1, MID1, MKNK2, MLF1, MLPH, MME, MRPL52, MSN, MTARC1, MTHFR, MTM1, MTMR4, MTRR, NCK2, NDUFV3, NEDD4L, NEK6, NFAT5, NFIL3, NIN, NKIRAS1, NKX3-1, NMB, NOC3L, NR2F2, NR3C1, NT5C

Column: emmm0005-0531-sd6.pdf-45-NUP188
Genes (33): OGDH, OLFML2A, OPA1, OPTN, P2RX4, P2RX5, PDIA4, PDXK, PES1, PIM3, PKD2, PKN1, PLAAT3, PLAU, PLEK2, PODXL, POMT2, PPARG, PPARGC1A, PPIF, PPT1, PSME1, PTPN3, PTPRE, PTPRF, PTPRK, PTX3, PUS7, PYGB, PYGL, QDPR, QPRT, RAB31

Column: emmm0005-0531-sd6.pdf-46-RAB33A
Genes (33): RAB38, RAB5B, RABEP1, RAC1, RAD51, RAP2A, RAPGEF2, RASL10B, RC3H1, RELN, RGMB, RGS10, RGS7, RHEBL1, RHOT1, RND3, ROCK2, RPL7L1, RPS4Y2, RRAGC, SACM1L, SCAMP1, SCD, SCFD2, SCO1, SEC24A, SEC61G, SEH1L, SEMA3F, SEMA7A, SERP1, SH2B3, SLC16A8

Column: emmm0005-0531-sd6.pdf-47-SLC17A5
Genes (33): SLC25A19, SLC25A37, SLC25A38, SLC31A1, SLC35D2, SLC3A2, SLC40A1, SLC5A6, SLC6A8, SLC9A6, SLK, SMARCA4, SNCA, SNX6, SOCS1, SOX9, SPG21, SPHK1, SPNS1, SPP1, SQSTM1, STEAP3, STX3, SUPV3L1, SURF1, SUZ12, TACC2, TAF4, TBL1XR1, TBX3, TDG, TIMELESS, TIMP3

Column: emmm0005-0531-sd6.pdf-48-TNIK
Genes (33): TOLLIP, TOM1, TOMM20, TOMM40L, TPM1, TPP1, TRAF7, TRAK2, TRIM33, TRPC1, TRPM7, TRPS1, TRPV2, TSC1, TTL, TUBB2A, TUBB2B, TULP4, TXN2, UBE2E1, UBE2H, UBP1, UHRF2, UTP20, UVRAG, VAT1, VEGFB, VPS13A, WASF3, WDR4, XIAP, XPR1, ZNF12
